Paper: PMC10244596
Gene lists read by software from the paper's tables and supplementary files (Rummagene). Names were converted to human gene symbols, whatever the organism studied; row order is not kept.

Column: fnut-10-1183096.pdf-1-Gene
Genes (5): CAT, HMOX1, NQO1, SOD1, TJP1
